Paper: PMC6151027 (part 4 of 6)
Gene lists read by software from the paper's tables and supplementary files (Rummagene). Names were converted to human gene symbols, whatever the organism studied; row order is not kept.

Column: 12864_2018_5080_MOESM3_ESM.xlsx-E18-D3_2440_AR-DEGs-Symbol
Genes (2425): A2M, AACS, AADACL2, AADAT, AAMP, AARS1, AASS, AATF, ABAT, ABCA3, ABCA8, ABCB1, ABCB11, ABCB9, ABCC4, ABCC6, ABCC8, ABCC9, ABCD2, ABCD3, ABCF2, ABCG8, ABHD17B, ABHD5, ABI3, ABI3BP, ABRACL, ABRAXAS1, ABTB1, ACACA, ACAT2, ACBD5, ACBD7, ACKR3, ACLY, ACOT13, ACOT8, ACOT9, ACOX1, ACP6, ACSBG2, ACSF2, ACSL3, ACSL5, ACSM3, ACSS3, ACTB, ACTL6A, ACTN1, ACTR2, ACTR3, ACTR3B, ACTR6, ACY1, ADA, ADAM28, ADAMTS17, ADAMTS6, ADAMTS9, ADD3, ADGRF5, ADH1C, ADHFE1, ADIPOQ, ADIPOR2, ADRA1B, ADRA2C, ADRM1, ADSL, ADSS2, AFMID, AGA, AGAP3, AGMAT, AGO3, AGPAT2, AGPAT3, AGPAT5, AGXT2, AHNAK2, AHSA1, AIDA, AIFM2, AIMP2, AK1, AK2, AK3, AK4, AKAP1, AKAP12, AKAP17A, AKIP1, AKR1A1, ALAS1, ALCAM, ALDH6A1, ALDH9A1, ALG12, ALG2, ALG5, ALG6, ALG8, ALKAL2, ALYREF, AMD1, AMDHD1, AMDHD2, AMY2A, ANAPC1, ANAPC13, ANAPC4, ANAPC7, ANG, ANGEL2, ANGPTL4, ANK2, ANKH, ANKLE2, ANKRA2, ANKRD50, ANKRD9, ANLN, ANO1, ANP32B, ANTXR1, ANXA13, AP1M1, AP1S3, AP2A2, AP3M1, AP3S1, APLP2, APOA4, APOA5, APOB, APOO, AQP1, AQP11, AQR, ARF4, ARF6, ARFGAP1, ARFIP1, ARG2, ARHGAP11A, ARHGEF1, ARHGEF10, ARHGEF3, ARHGEF39, ARHGEF9, ARID1B, ARL8B, ARL9, ARMC6, ARNT2, ARPC2, ARPC5, ARPC5L, ARRDC1, ARRDC4, ARSD, ARSK, ASAH1, ASB13, ASB5, ASB9, ASCL1, ASF1A, ASMTL, ASPM, ASPSCR1, ASS1, ATAD2, ATAD3A, ATAD5, ATF4, ATG12, ATG13, ATL2, ATN1, ATOH8, ATOSA, ATP11C, ATP13A3, ATP1A1, ATP1B3, ATP23, ATP2A2, ATP2B2, ATP6AP1, ATP6V0B, ATP6V0D2, ATR, AURKA, AURKAIP1, AXIN2, AZI2, AZIN1, B4GALT6, B4GALT7, BACE2, BAG3, BAG4, BAG5, BAIAP2L1, BAK1, BARD1, BAZ1A, BCCIP, BCHE, BCKDHB, BCL2A1, BCL6, BECN1, BEND4, BET1, BET1L, BHLHE40, BHLHE41, BIRC5, BLM, BLMH, BLVRA, BMP10, BMP5, BMP6, BMS1, BNIP3, BNIP3L, BORA, BORCS6, BPGM, BPHL, BPNT1, BPNT2, BRCA1, BRCA2, BRD1, BRD7, BRF1, BRI3BP, BRINP1, BRIX1, BSG, BST1, BTBD6, BTBD8, BTG2, BUB1, BUB1B, BUD23, BZW1, C12orf75, C1D, C1QTNF2, C1QTNF7, C1S, C5, C8A, C8G, CA13, CA2, CA5A, CA9, CABIN1, CACHD1, CAD, CADM1, CADPS2, CALCRL, CAMK2D, CAMK2N1, CAMK4, CAMLG, CANX, CAPRIN2, CAPSL, CAPZA1, CARNMT1, CASK, CASP2, CASP8, CAST, CAT, CBR1, CC2D2A, CCAR1, CCBE1, CCDC14, CCDC15, CCDC50, CCDC51, CCDC57, CCDC66, CCDC80, CCDC82, CCDC86, CCM2, CCN1, CCN2, CCNA2, CCNB2, CCNB3, CCND2, CCNE2, CCNF, CCNI, CCNK, CCT2, CCT3, CCT4, CCT5, CCT6A, CCT7, CCT8, CD151, CD24, CD34, CD36, CD47, CD48, CD55, CD74, CDC123, CDC16, CDC20, CDC37L1, CDC42EP3, CDC42SE2, CDC7, CDCA3, CDCA4, CDCA7, CDCA7L, CDH2, CDH5, CDHR2, CDK1, CDK8, CDKN2A, CDKN2B, CDKN3, CDO1, CDON, CDPF1, CDR2, CDT1, CDV3, CEBPB, CEMIP, CENPC, CENPE, CENPF, CENPH, CENPI, CENPK, CENPL, CENPM, CENPN, CENPP, CENPQ, CENPT, CENPU, CENPW, CEP192, CEP43, CEP55, CEP78, CEP85L, CEP89, CEPT1, CES1, CETP, CFAP36, CFI, CGAS, CGNL1, CHAF1A, CHAF1B, CHCHD4, CHCHD5, CHD2, CHEK2, CHIA, CHID1, CHKA, CHMP1B, CHMP2A, CHMP4C, CHN1, CHODL, CHORDC1, CHTF8, CIAPIN1, CIDEC, CINP, CIRBP, CISD3, CISH, CITED4, CKAP2, CKS1B, CKS2, CLDN1, CLDN2, CLDN5, CLNS1A, CLOCK, CLPX, CLTA, CLYBL, CMBL, CMC2, CMPK1, CNIH1, CNKSR3, CNP, CNPY2, CNTF, COA7, COBLL1, COCH, COL10A1, COL14A1, COL18A1, COL1A1, COL1A2, COL24A1, COL3A1, COL5A1, COL5A2, COL6A1, COL6A2, COLEC10, COLEC11, COMMD10, COPB1, COPE, COPG1, COPS3, COPS5, COPS8, COQ10B, CORO2A, COX11, COX16, COX18, COX7A2, CP, CPAP, CPB2, CPED1, CPN1, CPNE8, CPPED1, CPQ, CPSF4, CPT1A, CRAMP1, CREB3L3, CREBL2, CREBRF, CREG1, CRELD2, CREM, CRHBP, CRHR2, CRIP2, CRISPLD1, CRK, CROT, CRTC1, CRYBG3, CSAD, CSNK1G1, CSRNP1, CSTF3, CTBP1, CTBS, CTDSPL, CTH, CTNND2, CTPS1, CTPS2, CTSB, CTSO, CTSV, CTSZ, CUEDC2, CUL2, CXCL12, CYB5B, CYB5D2, CYB5R2, CYCS, CYFIP2, CYP1A2, CYP1B1, CYP2R1, CYP2U1, CYP39A1, CYP4B1, CYP4V2, CYP7A1, CYP8B1, DAB1, DAB2IP, DAGLA, DAPK1, DAPP1, DARS1, DBF4, DBR1, DBT, DCAF10, DCAF12, DCAF13, DCAF4, DCBLD2, DCDC2, DCK, DCLRE1A, DCN, DCP2, DCPH1, DCUN1D4, DDAH1, DDC, DDI2, DDX20, DDX24, DDX47, DDX5, DDX50, DECR1, DEGS1, DENND10, DENND4A, DENR, DEPDC1, DEPDC1B, DERL2, DGKQ, DGKZ, DGUOK, DHCR24, DHCR7, DHDDS, DHFR, DHODH, DHRS3, DHTKD1, DHX15, DHX33, DHX37, DIAPH3, DIDO1, DIMT1, DIO2, DIO3, DIS3L, DISP1, DLC1, DLGAP5, DMGDH, DNA2, DNAAF4, DNAAF5, DNAI7, DNAJA1, DNAJA4, DNAJB11, DNAJB6, DNAJB9, DNAJC10, DNAJC11, DNAJC12, DNAJC18, DNAJC2, DNAJC21, DNAJC25, DNAJC9, DNTTIP1, DOCK7, DOCK8, DOCK9, DOP1B, DPF3, DPH1, DPP4, DPY19L3, DPY30, DRAM1, DRAM2, DRC7, DRG1, DRG2, DSCC1, DSE, DTL, DTNA, DTNB, DUS1L, DUS2, DUS3L, DUS4L, DUSP14, DUSP22, DUSP23, DUSP4, DUSP5, DUSP8, DUT, DYNC1I1, DYNC1I2, DYNC1LI1, DYNLL2, DYNLRB2, DYNLT1, DYSF, DZIP1, E2F1, E2F7, E2F8, EAF2, EBNA1BP2, ECHDC2, ECHS1, ECI2, ECPAS, ECT2, EDEM2, EDNRA, EEF2K, EFNB1, EGFL7, EGFR, EHBP1, EHD3, EHHADH, EI24, EIF1AD, EIF1AY, EIF2A, EIF2AK2, EIF2B2, EIF2B3, EIF2B5, EIF2S1, EIF2S2, EIF3J, EIF5A2, EIF5B, EIF6, ELF3, ELL, ELL2, ELOA, ELOVL1, ELOVL2, ELOVL5, ELOVL6, ELOVL7, ELP1, ELP2, ELP4, EMC1, EMC3, EMC6, EMC7, EMC8, EME1, EMG1, EML4, ENOX1, ENPEP, ENPP2, ENPP3, ENPP6, ENTPD1, ENTPD6, ENTPD8, ENTREP1, ENY2, EPB41, EPB41L5, EPB42, EPCAM, EPHA1, EPHA3, EPHX1, EPHX2, EPN2, EPS15, ERAP1, ERCC4, ERCC6L, EREG, ERG, ERGIC1, ERI2, ERMP1, ERP44, ESCO1, ESCO2, ESF1, ESPL1, ESR1, ETF1, ETFDH, ETFRF1, ETNK2, ETNPPL, EVI5, EVL, EWSR1, EXD3, EXO1, EXOC5, EXOC8, EXOG, EXOSC2, EXOSC3, EXOSC8, EXPH5, EXTL3, EYA3, EZH2, EZR, F11, F13B, F2, F2RL1, F5, F7, F8, F9, FA2H, FAAP24, FABP1, FABP5, FABP7, FADS1, FADS2, FAF1, FAM110B, FAM149A, FAM161B, FAM171A1, FAM174A, FAM177A1, FAM20A, FAM20B, FAM53A, FANCA, FANCC, FANCG, FANCI, FANCL, FARSA, FASN, FAT1, FBLN1, FBLN2, FBN3, FBP2, FBRSL1, FBXL20, FBXL3, FBXL4, FBXL5, FBXO22, FBXO32, FBXO39, FBXO7, FBXW11, FBXW5, FCF1, FCHSD2, FDFT1, FDPS, FDXR, FECH, FEN1, FERMT1, FGA, FGD3, FGF12, FGFR1OP2, FGFR2, FGFR3, FGFRL1, FGGY, FHIT, FHL2, FICD, FIGNL1, FITM2, FKBP10, FKBP4, FKBP5, FLNB, FMNL2, FMO3, FMO4, FN1, FN3K, FNDC3A, FNIP1, FNTB, FOXK2, FOXM1, FOXO3, FOXP2, FREM1, FRK, FRY, FSTL1, FTSJ3, FUCA1, FUCA2, FXN, FYN, FZD2, FZD4, FZD5, G2E3, G3BP1, G6PC2, GAB1, GAB2, GADD45B, GALC, GALE, GALK2, GALNS, GALNT18, GAR1, GARNL3, GAS2, GATA4, GATA5, GATD1, GATM, GBE1, GBGT1, GCAT, GCDH, GCLC, GCLM, GCNT2, GCNT7, GCOM1, GDA, GDF2, GDPD5, GEM, GFM1, GFM2, GFRA1, GFRA3, GFUS, GGA1, GGCT, GGPS1, GGT5, GHR, GIMD1, GINS1, GJA1, GK5, GLB1L, GLB1L2, GLDC, GLE1, GLIPR2, GLS, GLTP, GLUL, GMNN, GMPPB, GNAI3, GNAS, GNB1L, GNG10, GNG13, GNL2, GNL3, GNPAT, GNPNAT1, GNPTAB, GNS, GOLIM4, GOLT1B, GOT1, GPAM, GPAT4, GPBP1L1, GPLD1, GPN3, GPR180, GPR39, GPRC5A, GPSM2, GPT2, GPX3, GPX8, GRAMD1B, GRAMD4, GRB2, GREB1L, GRIP2, GSN, GSPT1, GSTA3, GSTA4, GSTK1, GSTO1, GSTZ1, GTF2A2, GTF2E2, GTF3C6, GTSE1, GUCY1A1, GUCY1A2, H2AZ1, H3-5, HACD2, HADHB, HAGH, HAO2, HARBI1, HASPIN, HAT1, HAUS1, HAUS3, HAUS6, HAUS8, HDAC10, HDAC3, HDAC4, HDGF, HDX, HEATR1, HELLS, HERPUD1, HES4, HEXIM1, HGF, HGFAC, HGSNAT, HHIP, HHIPL1, HIC2, HIGD1A, HINT1, HIP1R, HIPK2, HJURP, HKDC1, HLCS, HMBS, HMGCL, HMGCR, HMGCS1, HMGN3, HMGN5, HMMR, HMOX1, HMOX2, HNMT, HNRNPA0, HNRNPA2B1, HNRNPAB, HNRNPDL, HNRNPH1, HNRNPH3, HNRNPK, HNRNPM, HOOK1, HOXA3, HOXA4, HOXA5, HPCAL1, HPS5, HPX, HS1BP3, HS6ST2, HSD17B10, HSD17B12, HSD17B7, HSD3B2, HSD3B7, HSP90AA1, HSP90AB1, HSPA13, HSPA14, HSPA4, HSPA4L, HSPA5, HSPA8, HSPD1, HSPH1, HTATIP2, HVCN1, HYAL1, HYKK, HYOU1, HYPK, IARS1, ICE1, ID2, IDH1, IDH3A, IDH3B, IDI1, IDO2, IDS, IFI27L2, IFI6, IFIH1, IFNLR1, IFT52, IFT80, IGDCC4, IGF2BP2, IGFALS, IGFBP1, IGFBP2, IGSF10, IKBIP, IL13RA1, IL18, IL1RAP, IL20RA, IMMP2L, IMP4, IMPA2, IMPDH2, INCENP, INIP, INSIG1, INTS12, INTS4, INTS7, IPO7, IPO8, IQGAP2, IRAK4, IRF1, IRF6, IRF8, IRF9, IRS4, ISM1, ITFG1, ITGA1, ITGB2, ITGB3BP, ITGB5, ITGBL1, ITIH2, ITIH5, ITM2B, ITPA, ITPR3, IVD, JAK1, JAM2, JARID2, JAZF1, JCAD, JMJD6, JMJD7, JPT1, KANK1, KAT2B, KATNA1, KATNBL1, KBTBD12, KCNJ8, KCNK5, KCNMA1, KCTD1, KCTD14, KCTD2, KDELR3, KDM4A, KDSR, KHDRBS3, KIAA0319L, KIAA0930, KIAA1210, KIAA1217, KIF11, KIF14, KIF15, KIF18A, KIF20A, KIF23, KIF24, KIF2C, KIF4A, KIF5B, KIFAP3, KITLG, KIZ, KLF10, KLF11, KLF13, KLF2, KLF3, KLF6, KLF9, KLHDC1, KLHL2, KLHL25, KLHL42, KMO, KMT2E, KNL1, KNOP1, KNSTRN, KNTC1, KPNA2, KPNB1, KRAS, KRT19, KRT20, KRT7, KXD1, KYAT1, KYAT3, KYNU, L3HYPDH, LACC1, LAD1, LAMA5, LAMB1, LAMC1, LAMP2, LAPTM4B, LBR, LCAT, LDB2, LDB3, LDLR, LDLRAD4, LEAP2, LECT2, LETM2, LGALS2, LGALS8, LGALSL, LGI1, LHFPL6, LIFR, LIMA1, LIMD1, LIMK1, LIPA, LIPC, LIPG, LIPT1, LLPH, LMBRD2, LMNB1, LMO7, LNPK, LONRF2, LONRF3, LOX, LOXL1, LPCAT3, LPIN1, LPIN2, LPL, LRBA, LRP1, LRP2BP, LRRC17, LRRC23, LRRC39, LRRC59, LRRC70, LRRC8B, LRRFIP1, LSM1, LSM3, LSM4, LSM7, LSM8, LSP1, LSS, LUC7L2, LUC7L3, LUM, LY6E, LYAR, LYN, LYPLAL1, LYRM1, LYRM4, MAB21L2, MACROH2A2, MAD2L1, MAD2L1BP, MAGI2, MAN1B1, MAN2A1, MANBA, MAP1LC3B, MAP2K1, MAP2K2, MAP3K4, MAP3K5, MAP7D2, MAPK14, MAPK6, MAPK8IP3, MARCKSL1, MASP1, MASP2, MASTL, MATN2, MBD4, MBL2, MC5R, MCCC1, MCCC2, MCF2, MCF2L, MCM10, MCM2, MCM3, MCM4, MCM5, MCM6, MCOLN2, MCPH1, MCUB, MDK, ME1, MEAK7, MECOM, MED13, MEF2A, MEF2D, MELK, MELTF, MEMO1, MET, METAP1, METTL14, METTL23, METTL4, MFAP2, MFN1, MFSD1, MFSD2A, MGARP, MGLL, MGME1, MGP, MGST3, MIB1, MIB2, MID1, MIF, MIS12, MIS18A, MKI67, MKKS, MKLN1, MLEC, MLH1, MLIP, MLST8, MMACHC, MMADHC, MMP1, MND1, MOB1B, MOB4, MOCS1, MOG, MOGAT1, MPC1, MPP1, MPPE1, MPPED1, MPST, MRAP, MRPL14, MRPL27, MRPL3, MRPL41, MRPL53, MRPS18A, MRPS22, MRPS26, MRPS31, MRPS35, MSH4, MSMO1, MSRA, MSRB3, MST1, MSTO1, MTBP, MTCL1, MTFR2, MTG2, MTHFR, MTIF2, MTMR10, MTOR, MTPAP, MTRR, MTTP, MTURN, MTUS1, MTX2, MTX3, MVD, MXD4, MXRA8, MYBBP1A, MYBL1, MYC, MYH15, MYL4, MYLK, MYO1C, MYO5A, N4BP2L1, NAA15, NAA25, NAA50, NAAA, NAALADL2, NABP1, NACA, NADK2, NAE1, NAMPT, NANS, NAPEPLD, NARF, NASP, NAT10, NAV2, NAV3, NBN, NCALD, NCAM1, NCAPD2, NCAPD3, NCAPG, NCAPH, NCDN, NCEH1, NCKAP5, NCLN, NCOA4, NCOR1, NDC1, NDC80, NDE1, NDFIP1, NDRG1, NDUFA9, NDUFAF4, NDUFAF8, NDUFC2, NECTIN3, NEDD1, NEDD4, NEIL3, NEK2, NELFA, NEMP2, NEO1, NF2, NHLRC3, NHP2, NID1, NID2, NIM1K, NIP7, NIPAL4, NIPSNAP1, NIPSNAP2, NIPSNAP3A, NIT2, NKAIN4, NKRF, NLE1, NLK, NLN, NMD3, NME4, NMI, NMRK1, NOB1, NOC2L, NOC3L, NOL10, NOL12, NOL6, NOLC1, NOM1, NONO, NOP14, NOP16, NOP2, NOP58, NOS2, NOVA1, NPC2, NPM3, NPR3, NPTX2, NR0B1, NR1H4, NR1I3, NRBP1, NRDC, NREP, NRSN1, NRXN1, NSDHL, NSL1, NSMCE2, NSMCE3, NSMCE4A, NSUN2, NSUN3, NT5E, NTAQ1, NTRK2, NTSR1, NUB1, NUBP1, NUBP2, NUBPL, NUDC, NUDCD2, NUDT1, NUDT15, NUDT16L1, NUDT4, NUF2, NUFIP1, NUFIP2, NUMB, NUP107, NUP133, NUP155, NUP160, NUP210, NUP35, NUP37, NUP42, NUP43, NUP50, NUP54, NUP93, NUSAP1, NUTF2, OAT, OCLN, ODC1, OGDHL, OGFOD1, OGN, OGT, OIP5, OLA1, OLFM3, OPTN, ORAI2, ORC1, ORC2, ORC5, ORC6, ORM1, ORMDL1, OSBPL10, OSGIN1, OTUD3, OTUD6B, OXNAD1, P2RY1, P4HB, P4HTM, PA2G4, PABIR2, PABPC4, PACRG, PAH, PAICS, PAK1IP1, PAK6, PALLD, PALMD, PANK1, PANK3, PAPSS2, PAQR7, PARG, PARP1, PARP12, PARP14, PARP4, PBDC1, PBK, PCBD1, PCBP2, PCDH1, PCDHGA2, PCID2, PCMT1, PCMTD1, PCMTD2, PCNA, PCYOX1, PCYT1A, PCYT2, PDCD11, PDCD2, PDCD4, PDCD5, PDE3B, PDE5A, PDGFA, PDGFRA, PDGFRL, PDHA1, PDHB, PDHX, PDK4, PDLIM1, PDRG1, PDSS1, PECAM1, PECR, PEDS1, PELO, PEMT, PER3, PES1, PEX1, PEX10, PEX14, PEX6, PFKL, PGD, PGM2, PGP, PHACTR2, PHF20L1, PHF5A, PHKA2, PHKG1, PHLDA2, PHLDB2, PHOSPHO1, PHPT1, PHYHD1, PI4K2B, PID1, PIDD1, PIGC, PIGV, PIK3CG, PIK3IP1, PIK3R1, PIK3R4, PIM3, PINK1, PIP4P2, PIP5K1B, PISD, PITPNB, PITRM1, PKD2, PKP2, PLA1A, PLA2G12A, PLA2G7, PLAA, PLAAT1, PLBD2, PLCXD1, PLEKHA3, PLEKHA7, PLEKHG1, PLIN2, PLK1, PLK4, PLN, PLPP3, PLS3, PLXNA4, PLXNB2, PMM2, PMP22, PNISR, PNO1, PNPLA3, PNRC1, PNRC2, POC1A, POC1B, POC5, POLB, POLDIP2, POLE3, POLG2, POLR1A, POLR1E, POLR2E, POLR2H, POLR3A, POLR3E, POMP, POP5, POR, POSTN, PPA1, PPARA, PPARD, PPARG, PPARGC1A, PPAT, PPFIBP2, PPIC, PPIL1, PPM1A, PPM1K, PPP1R13B, PPP1R3C, PPP1R3E, PPP2R2D, PPP2R3A, PPP2R3C, PPP4R2, PPP4R3B, PPRC1, PPWD1, PRC1, PRDX1, PRELID1, PRELID3A, PRELID3B, PRELP, PREX2, PRKCE, PRKD3, PRKX, PRMT3, PRMT7, PRNP, PROC, PROM1, PRORP, PROS1, PROX1, PROZ, PRP4K, PRPF19, PRPF40A, PRR11, PRRC2C, PRRG1, PRSS23, PSAP, PSAT1, PSEN2, PSIP1, PSMA2, PSMA3, PSMA5, PSMA6, PSMA7, PSMB1, PSMB3, PSMC3IP, PSMC5, PSMD1, PSMD12, PSMD14, PSMD2, PSMD3, PSMD6, PSMD7, PSME3, PSMG1, PSMG4, PTCH1, PTCHD1, PTDSS1, PTER, PTGDS, PTGER3, PTGER4, PTGES3L, PTGR2, PTH1R, PTPN11, PTPN21, PTPN3, PTPRG, PTPRR, PTTG1, PUM3, PUS1, PUS7, PWP1, PXDN, PXMP4, PYY, QRSL1, QSOX2, QTRT2, RAB11FIP4, RAB1A, RAB27A, RAB33B, RAB39B, RAB6A, RAB8A, RABGAP1L, RABGGTB, RACGAP1, RAD1, RAD18, RAD51, RAD52, RAD54B, RAD54L, RAD9B, RAMP2, RAMP3, RAN, RANBP1, RANBP10, RANBP2, RANGAP1, RAP1GDS1, RAPGEF1, RAPGEF4, RAPGEF6, RARB, RASA1, RASA4, RASD1, RB1, RBBP4, RBM15, RBM15B, RBM19, RBM25, RBM27, RBM43, RBM5, RBPMS, RBPMS2, RBX1, RCHY1, RCL1, RCSD1, RDH12, RECQL, REEP3, RELL1, RELN, REPS2, RER1, RERG, RESF1, RET, REV3L, REXO1, RFC3, RFC4, RFK, RFTN2, RFX3, RGN, RGS2, RHAG, RHBDF1, RHEB, RHOB, RHOC, RHOF, RHOG, RHOJ, RHOQ, RHOU, RIF1, RIN2, RIOK1, RIOK2, RIPK1, RIPOR3, RMDN2, RMDN3, RMI1, RNASEH2B, RNF128, RNF144A, RNF19A, ROBO2, ROR1, RORA, RP2, RPA1, RPA2, RPA3, RPF1, RPH3AL, RPL18A, RPL21, RPL22L1, RPL4, RPL7L1, RPP25L, RPS12, RPS14, RRBP1, RRM1, RRM2, RRM2B, RRN3, RRP15, RRP7A, RSL1D1, RSPO3, RTCB, RTN4, RTTN, RUMY1, RUVBL1, RWDD1, RWDD3, RYBP, S100A10, S100Z, SACK1D, SACM1L, SALL1, SAMD11, SAMD4A, SAMHD1, SAP30, SAR1B, SARDH, SARM1, SAT1, SAV1, SAYSD1, SCAP, SCARB2, SCCPDH, SCD, SCFD1, SCG5, SCLT1, SCPEP1, SCRN2, SDAD1, SDCBP, SDF2L1, SEBOX, SEC11C, SEC14L1, SEC14L2, SEC22A, SEC23B, SEC24D, SEC31A, SEC31B, SEC61A1, SEC61A2, SEC61B, SEC61G, SEC63, SECISBP2L, SEL1L3, SELENBP1, SELENOI, SELENOP, SELENOS, SEMA3D, SEMA4G, SEMA5A, SEMA6A, SEMA6D, SERINC5, SERPINA3, SERPINF1, SERPINF2, SESN1, SETD6, SETD7, SF3A2, SF3A3, SF3B3, SFRP1, SFRP2, SFXN4, SGCE, SGK1, SGK2, SGO1, SGPL1, SGPP2, SGTB, SH3BP5, SH3KBP1, SH3RF3, SH3TC1, SH3YL1, SHANK2, SHCBP1, SHF, SHISA2, SHPK, SHROOM1, SHROOM2, SHROOM3, SIKE1, SIMC1, SINHCAF, SIRT1, SIRT5, SIVA1, SKA3, SKI, SKIC3, SKP2, SLBP, SLC12A2, SLC12A4, SLC13A3, SLC16A1, SLC16A2, SLC17A9, SLC1A1, SLC1A4, SLC20A2, SLC22A4, SLC22A5, SLC25A1, SLC25A13, SLC25A14, SLC25A17, SLC25A21, SLC25A22, SLC25A25, SLC25A28, SLC25A29, SLC25A30, SLC25A32, SLC25A37, SLC25A39, SLC25A4, SLC25A47, SLC26A5, SLC27A4, SLC28A2, SLC2A1, SLC2A10, SLC2A12, SLC2A13, SLC2A3, SLC2A5, SLC30A10, SLC30A5, SLC30A6, SLC31A1, SLC33A1, SLC35E3, SLC35F2, SLC35H1, SLC37A3, SLC37A4, SLC38A2, SLC38A4, SLC40A1, SLC41A2, SLC44A1, SLC44A3, SLC47A1, SLC4A7, SLC51A, SLC51B, SLC52A3, SLC6A4, SLC71A1, SLC7A10, SLC7A2, SLC7A5, SLC7A6, SLC9A6, SLC9A7, SLCO1A2, SLCO1B1, SLCO1B3, SLCO2B1, SLF1, SLMAP, SMAD1, SMARCA1, SMARCA5, SMARCAD1, SMARCD3, SMC2, SMC4, SMC5, SMCO4, SMIM3, SMIM5, SMIM8, SMPD4, SMPDL3A, SMS, SMYD2, SNAP91, SNAPC5, SNF8, SNRNP40, SNRPA1, SNRPB, SNRPE, SNU13, SNX10, SNX20, SNX27, SNX7, SOCS3, SOD3, SORBS1, SORBS2, SOX17, SOX18, SOX7, SOX8, SOX9, SPARC, SPATA20, SPATS2L, SPDL1, SPI1, SPOPL, SPRED2, SPRY1, SPTLC2, SQLE, SREBF2, SREK1IP1, SRF, SRFBP1, SRGAP1, SRI, SRM, SRP19, SRPRA, SRSF2, SRSF3, SRSF5, SSB, SSNA1, SSU72, ST3GAL5, ST6GAL1, ST6GALNAC2, ST8SIA5, STAB2, STARD4, STARD5, STAU2, STC2, STEAP3, STEAP4, STIL, STK17A, STK17B, STK39, STK4, STKLD1, STON1, STRIP2, STYK1, SUCNR1, SUCO, SULT1B1, SUN1, SUPT20H, SUPT3H, SUPV3L1, SURF6, SUV39H1, SVIL, SYBU, SYDE2, SYNE2, SYNGR2, SYPL1, TAB3, TACC3, TADA2A, TAF15, TAF1B, TAF1D, TAF5L, TAGLN, TARS3, TBC1D30, TBC1D8, TBC1D8B, TBCA, TBCE, TBL2, TBP, TBPL1, TC2N, TCEA2, TCEANC2, TCF21, TCIRG1, TCOF1, TCP1, TCP11L2, TCTN1, TCTN2, TDG, TDO2, TENM2, TENT5A, TERB1, TERF1, TESC, TET2, TF, TFCP2L1, TFDP1, TFDP2, TFPI, TFRC, TGFB3, TGIF1, TGM2, THAP12, THBS4, THG1L, THPO, THYN1, TICRR, TIGAR, TIMM17A, TIMM22, TIMM9, TIMP3, TINAG, TIPARP, TIPE1, TIPIN, TK1, TLCD1, TLE1, TLN2, TLNRD1, TLR3, TM4SF4, TM9SF3, TMCC1, TMCC2, TMED5, TMED7, TMEM135, TMEM167B, TMEM183A, TMEM204, TMEM208, TMEM229B, TMEM258, TMEM33, TMEM35B, TMEM37, TMEM41B, TMEM42, TMEM53, TMEM62, TMEM63A, TMEM64, TMEM68, TMPO, TMPRSS6, TMT1A, TNFAIP1, TNFRSF11A, TNFRSF21, TNFSF10, TNIP2, TNK2, TNPO1, TNRC18, TOE1, TOMM34, TOMM5, TOMM7, TOP2A, TOP3A, TOR1A, TOR1B, TP53BP1, TP53RK, TPM1, TPMT, TPPP, TPPP2, TPRA1, TPTE2, TPX2, TRAF2, TRAF7, TRAPPC10, TRAPPC11, TRAPPC3, TRIB2, TRIM14, TRIM2, TRIP11, TRIP13, TRMT10A, TRMT10C, TRMT61A, TRNT1, TRPM1, TRPM7, TRRAP, TSC22D3, TSEN15, TSEN2, TSLIG3A, TSN, TSPAN12, TSPAN13, TSPAN33, TSPAN7, TSPAN8, TSR1, TSR3, TST, TTC13, TTC14, TTC27, TTC3, TTC32, TTC39B, TTC4, TTK, TTLL2, TTLL5, TTPA, TTYH2, TUB, TUBA1C, TUBB2B, TUBB4B, TULP3, TUSC3, TUT7, TWF1, TWNK, TWSG1, TXLNA, TXNDC11, TXNDC9, TXNL1, TYMS, TYW3, TYW5, UBA5, UBA6, UBAC1, UBALD1, UBASH3B, UBE2D2, UBE2K, UBE2N, UBE2T, UBE3D, UBE4B, UBLCP1, UBP1, UBXN2A, UBXN2B, UCHL1, UCHL3, UCHL5, UCK2, UFM1, UFSP2, UGP2, UGT1A1, UHRF1, ULK2, UNC5C, UPF3B, UPP2, UPRT, URB1, URB2, URI1, USO1, USP1, USP10, USP14, USP2, USP42, USP44, USP5, UTP15, UTP23, UTP4, UTP6, UTRN, VASH2, VASN, VAT1, VAV3, VCP, VDAC3, VEZT, VIPR1, VKORC1L1, VMP1, VNN1, VPS13D, VPS16, VPS4B, VRK1, VSNL1, VSTM4, VWA1, VWF, WAC, WAPL, WASHC3, WBP1L, WBP2, WBP4, WDFY2, WDFY3, WDR1, WDR12, WDR3, WDR33, WDR36, WDR43, WDR5, WDR75, WDR76, WDR77, WEE1, WIPF1, WLS, WNT11, WRAP73, WRN, WWC2, WWOX, WWP1, XDH, XIAP, XPNPEP2, XPO1, XPO4, XPO5, XPOT, YAE1, YARS1, YIPF5, YME1L1, YPEL1, YPEL2, YPEL5, YRDC, YWHAG, YWHAH, ZBTB14, ZBTB16, ZC3H15, ZCCHC2, ZCCHC7, ZDHHC2, ZDHHC21, ZDHHC6, ZEB2, ZFAND2A, ZFAND4, ZFHX3, ZFP36L1, ZHX1, ZMPSTE24, ZMYM2, ZMYND11, ZNF217, ZNF277, ZNF326, ZNF410, ZNF462, ZNF568, ZNF622, ZNFX1, ZNG1A, ZRANB2, ZW10, ZYG11B, ZZEF1

Column: 12864_2018_5080_MOESM3_ESM.xlsx-E20_vs_D1_815_AR-DEGs-Symbol
Genes (814): A2M, ABAT, ABCA3, ABCB11, ABCC8, ABCC9, ABCG2, ABCG5, ABCG8, ABLIM2, ACACA, ACLY, ACMSD, ACOT13, ACOT8, ACOX2, ACSL5, ACTR3B, ACTR6, ADAMTS5, ADGRF5, ADIPOQ, AFF1, AFMID, AGPAT2, AGXT2, AHI1, AIFM2, AK3, AK4, AKIP1, ALCAM, ALDH18A1, ALDH1A1, ALDH1A2, ALDH9A1, ALG8, ALKAL2, AMD1, AMDHD1, AMN, AMT, ANGPTL3, ANK2, ANLN, APOA4, AQP1, ARG2, ARHGAP11A, ARHGAP19, ARHGEF10, ARSD, ARSL, ASCL1, ASF1A, ASPH, ASPM, ATAD2, ATAD5, ATG13, ATN1, ATOSA, ATP1B1, ATP2B2, ATP5PO, ATP7B, ATR, AURKA, B3GALT6, BAG3, BAIAP2L1, BARD1, BBX, BCL2L14, BDH1, BHLHE40, BHMT, BIRC5, BLM, BMP10, BORA, BPNT1, BRCA1, BRCA2, BRD1, BUB1, BUB1B, C5, CA5A, CALCA, CASK, CBY1, CCDC15, CCDC80, CCN1, CCNA2, CCNB2, CCNB3, CCND2, CCNE2, CCNF, CD36, CD74, CDC20, CDC37L1, CDC7, CDCA3, CDCA7L, CDHR5, CDK1, CDKN3, CDO1, CDT1, CENPC, CENPE, CENPF, CENPH, CENPI, CENPK, CENPL, CENPM, CENPN, CENPP, CENPQ, CENPT, CENPU, CENPW, CEP170B, CEP192, CEP43, CEP55, CEP78, CEP85L, CES1, CETP, CFH, CHAC1, CHAF1A, CHAF1B, CHRM2, CHRNA7, CHTF8, CIP2A, CIRBP, CISH, CKAP2, CKAP5, CKS1B, CKS2, CLDN1, CLDN2, CLIP1, COCH, COL14A1, COL1A2, COL5A1, COLEC11, COMT, COQ10B, CORO2A, COX16, COX5A, CPAP, CPED1, CPT1A, CREBL2, CREM, CRIM1, CRIP2, CRISPLD1, CRTC1, CRYBG1, CRYBG3, CSNK1G1, CTDSPL, CTSO, CUEDC2, CUL4A, CYP1A1, CYP39A1, CYP4B1, CYP4V2, CYP7A1, CYP8B1, DAB1, DAB2IP, DCAF12, DCK, DCLRE1A, DCTD, DDA1, DEPDC1, DEPDC1B, DGKQ, DGUOK, DHCR7, DHFR, DHX29, DIAPH3, DIDO1, DKK3, DLC1, DLGAP5, DNA2, DNAAF4, DNAJA1, DNAJB11, DNAJC12, DNAJC9, DPP8, DSCC1, DTL, DUSP4, DUT, DYNC1I1, E2F1, E2F7, E2F8, E4F1, EAF2, ECHDC2, ECT2, EDEM1, EGFL7, EHBP1, ELOVL1, ELOVL2, ELOVL5, EME1, ENTPD1, EPAS1, ERCC6L, ERI2, ERP29, ESCO2, ESPL1, ETNK2, EVL, EXO1, F2, F5, F8, FA2H, FAAP24, FABP5, FAH, FAM114A1, FANCA, FANCC, FANCG, FANCI, FANCL, FARSA, FASN, FBLN1, FBLN2, FBXL5, FBXO22, FBXO39, FECH, FEN1, FGF19, FGFR2, FHIT, FIGNL1, FMNL2, FN3K, FNDC3A, FNDC3B, FOXK2, FOXM1, FOXP2, FRK, FRRS1, FRY, FUBP3, FXN, FZD4, FZD5, FZD9, G2E3, G6PC2, GAB2, GABARAPL1, GADD45A, GADD45B, GALNT7, GAS2, GAS2L3, GATD1, GATM, GCAT, GCLC, GCNT4, GDA, GDPD5, GEM, GFRA3, GHR, GINS1, GLDC, GLUL, GMNN, GNAS, GNPTAB, GOLIM4, GOPC, GOT2, GPLD1, GPSM2, GRK5, GSTA3, GSTA4, GSTT1, GSTZ1, GTSE1, H2AZ1, H2AZ2, HAAO, HAL, HARBI1, HASPIN, HAT1, HAUS1, HAUS3, HAUS6, HAUS8, HAVCR1, HDAC4, HEBP1, HELLS, HERPUD1, HES4, HEXIM1, HIC2, HIGD1A, HJURP, HKDC1, HMGB2, HMGN2, HMGN5, HMMR, HMOX2, HNRNPM, HPGDS, HPS5, HS3ST3A1, HSD17B10, HSD17B3, HSD3B2, HSP90AB1, HSPA2, HTR1D, HYOU1, IDH1, IGDCC4, IGFBP2, IKBIP, IL13RA1, IL1B, IL36R, IMPA2, INCENP, INSIG1, INSYN2A, IPMK, IQGAP2, IQSEC1, ITGB1BP1, ITGB3BP, ITGBL1, ITIH5, JAK1, JPT1, JUN, KANK1, KCNK5, KDM4B, KIAA0232, KIAA0930, KIF11, KIF14, KIF15, KIF18A, KIF20A, KIF23, KIF24, KIF2C, KIF4A, KIZ, KLF13, KLHL15, KMT2E, KNL1, KNSTRN, KNTC1, KPNA2, LAMB1, LBR, LDLRAD4, LEAP2, LGALS2, LGALS3, LGALS8, LIG1, LIPC, LIPI, LMNB1, LONRF2, LOX, LOXL1, LPIN2, LRP2BP, LRRFIP1, LSM3, LSM4, LSM6, LTBP1, LUC7L3, LY6E, LY75, MAD2L1, MAN2A1, MAN2B2, MANBA, MAOA, MAP1LC3A, MAP1LC3B, MAP2K2, MAPK8IP3, MASP2, MASTL, MATN2, MBNL2, MCF2L, MCM2, MCM3, MCM4, MCM5, MCM6, MCPH1, MCTP2, MDK, MED13L, MED6, MEF2A, MEF2D, MEIOB, MELK, METTL23, MFSD2A, MGARP, MGME1, MGST1, MGST3, MIF, MIS12, MIS18A, MKI67, MLEC, MLH1, MMADHC, MOCS1, MOGAT1, MPC1, MRPL12, MRPL27, MRPL3, MRPS22, MRPS35, MST1, MTBP, MTFR2, MXD3, MXD4, MYBL1, MYL4, MYLK, MYO1C, MYO1E, MZT1, N4BP2L1, NABP1, NADK2, NAMPT, NASP, NCALD, NCAM1, NCAPD2, NCAPD3, NCAPG, NCAPH, NDC1, NDC80, NDE1, NEIL3, NEK2, NF2, NFYC, NHP2, NID1, NID2, NLN, NOP16, NOS2, NR0B2, NR1H4, NSDHL, NSMCE3, NSMCE4A, NT5C3B, NTRK2, NUDT1, NUF2, NUMB, NUP107, NUP35, NUP37, NUP42, NUP54, NUSAP1, OBSCN, ODF2, OGT, OIP5, OLA1, OLFM3, ORC1, ORC4, OSGIN1, P4HA1, PA2G4, PACRG, PAICS, PAQR7, PBK, PCK1, PCNA, PDGFRL, PDHB, PDHX, PDK3, PDK4, PDSS1, PECAM1, PEMT, PER2, PEX10, PEX3, PGM2, PIK3C2A, PIK3IP1, PIM3, PISD, PKIG, PLCXD1, PLK1, PLK4, PLOD2, PLPP3, PLS3, PLXNA4, PNRC1, POC1A, POC5, POF1B, POLA1, POU2AF1, PPAT, PPFIBP2, PPIC, PPIL1, PPM1K, PPP1R1B, PPP1R9B, PPP2R3A, PRC1, PRKD1, PRKX, PROS1, PROZ, PRR11, PRRG1, PSAT1, PSME3, PTGER4, PTH1R, PTTG1, PYCR2, QPCT, RAB11FIP4, RAB39B, RABGAP1L, RACGAP1, RAD18, RAD51, RAD52, RAD54B, RAD54L, RALGPS2, RANBP1, RANGAP1, RAPGEF4, RB1, RBBP4, RBM25, RBM5, RCBTB1, RCL1, RDH12, RECK, REEP3, RELB, RERG, RFC2, RFC3, RHOB, RHOF, RHOJ, RIF1, RIN2, RMI1, RNF103, RNF144A, RNF34, RNLS, RORA, RPA2, RPA3, RPL22L1, RPRD1A, RPS14, RPS6KC1, RRBP1, RRM1, RRM2, RSPO3, RTKN2, RTN4IP1, RTTN, RUMY1, RUVBL1, RXRG, RYBP, RYR3, SACK1D, SAP30, SAR1B, SCPEP1, SDR42E1, SEBOX, SEC14L2, SELENOH, SEMA5A, SEMA6A, SEMA6D, SERINC5, SESN1, SETBP1, SFXN5, SGO1, SH3BP2, SH3BP5, SHCBP1, SHMT1, SHPK, SIRT1, SKA3, SKIL, SLBP, SLC13A3, SLC16A1, SLC16A10, SLC16A2, SLC16A5, SLC17A9, SLC1A4, SLC22A5, SLC25A17, SLC25A32, SLC25A39, SLC25A47, SLC2A10, SLC2A9, SLC30A5, SLC31A1, SLC35H1, SLC39A11, SLC43A2, SLC44A1, SLC51A, SLC51B, SLC6A12, SLC7A2, SLCO1A2, SLCO1B3, SLIT3, SMAD1, SMARCA1, SMARCD3, SMC2, SMC4, SNAPC5, SNRPA1, SOD3, SPARC, SPATA20, SPDL1, SQOR, SRGAP1, SRSF5, ST6GAL1, STARD4, STAT1, STIL, STKLD1, STMN1, STON1, SULT1B1, SUPT3H, SUV39H1, SYPL1, TACC3, TAF15, TBC1D1, TBC1D15, TBC1D9, TCIRG1, TCP11L2, TEN1, TERB1, TERF1, TET2, TFB1M, TFDP2, THPO, THRSP, THYN1, TICRR, TIMP3, TIPARP, TIPE1, TK1, TLR5, TM4SF4, TMEM106B, TMEM116, TMEM123, TMEM181, TMEM258, TMEM263, TMEM37, TMF1, TMT1A, TNFRSF11A, TNFSF10, TNK2, TOP2A, TOP3A, TP53INP1, TPMT, TPRA1, TPX2, TRIM14, TRIM59, TRIP13, TRPM7, TSKU, TTC13, TTC3, TTC36, TTK, TTPA, TUBA1C, TULP3, TUT7, TWF1, TWSG1, TYMS, UBALD1, UBE2J1, UBE2T, UBE3D, UCK2, UGT1A1, UHRF1, ULK1, UPP2, USP45, VAV3, VKORC1L1, VPS13D, VPS54, VRK1, WASHC3, WDFY2, WDR5, WDR76, WDR77, WEE1, WIPI1, XBP1, XDH, XPR1, YPEL1, YPEL2, ZBTB16, ZC3H11A, ZCCHC2, ZDHHC2, ZHX1, ZMYND11, ZNF462, ZNG1A
